Paper: PMC11334570
Source: Rummagene, which extracts columns of genes from supplementary tables. Genes are given as human symbols even where the study used another organism, and not in the table's order.

Column: 13046_2024_3152_MOESM1_ESM.docx-2-Gene_name
Genes (21): ALDOA, IGF2BP2, GPI, HKDC1, HK3, LDHA, PDK1, PGAM1, IGFBP1, SLC2A1, PGK1, IGFBP3, HK1, PFKL, IGF2BP3, IGF2BP1, ENO1, HK2, IGFBP2, PKM, TUBB

Column: 13046_2024_3152_MOESM1_ESM.docx-3-Gene_symbol
Genes (9): DDX17, FOLR1, SART3, HKDC1, PRKDC, PARP1, CPS1, IGF2BP3, ALPP
